Paper: PMC10720337
Gene lists read by software from the paper's tables and supplementary files (Rummagene). Names were converted to human gene symbols, whatever the organism studied; row order is not kept.

Column: fimmu-14-1260470.nxml--Target
Caption: will provide a summary of the pertinent clinical data associated with these products ( **Table 1**)  Published clinical trials using CART in AML: CART designLewis YCD123CD33CD33-CLL1CLL1CCL1NKG2D ligandsCD38CD7
Genes (5): CD33, CD38, CD7, IL3RA, CCL1
